Paper: PMC10582311
Source: Rummagene, which extracts columns of genes from supplementary tables. Genes are given as human symbols even where the study used another organism, and not in the table's order.

Column: main.nxml--Gene_target
Caption: efficient systems for delivering miRNAs to tumor cells both in vitro and in vivo (**Table 2**)  Viral delivery system of microRNA (miRNA) agents in brain tumors treatment studies in vitro and in vivoFOXO1Bmi1 and HK2SH3GL1PAPST1HES1Cyclin D1, cMyc and CDK4WNT signaling pathwayEGFRHOXD10, NOTCH1, TP53, and PAX6
Genes (5): EGFR FOXO1 HES1 SH3GL1 SLC35B2
